Paper: PMC7220352
Gene lists read by software from the paper's tables and supplementary files (Rummagene). Names were converted to human gene symbols, whatever the organism studied; row order is not kept.

Column: aaz0298_Table_S1.xlsx-Zhixing_log_diff_fdr112-Supplemental_Table_S1_Coding_Genes_Differentially_Expressed_between_Naive_and_Prime_States_DENvP_coding
Caption: aaz0298_Table_S1.xlsx
Genes (1692): A2ML1, AADAT, AASS, ABCA1, ABCB8, ABCC9, ABHD8, ABTB1, ABTB3, ACAP1, ACBD4, ACBD7, ACKR3, ACP5, ACTN3, ACY1, ADAM12, ADAM19, ADAM9, ADAMTS16, ADAMTS7, ADAMTS8, ADAP1, ADCY5, ADCYAP1R1, ADGRA2, ADGRB1, ADGRB2, ADGRG2, ADGRG5, ADGRV1, ADI1, ADM, ADM2, ADORA2A, ADRA2A, ADRA2B, ADRA2C, ADSS1, AGMAT, AIF1, AIG1, AK4, ALDH1A3, ALDOC, ALG14, ALOX12, ALPK2, ALPK3, ALX1, AMER1, ANGPT1, ANGPTL6, ANKLE1, ANKRD24, ANKRD35, ANKZF1, ANO9, ANOS1, ANP32B, ANPEP, ANTXR2, ANXA2, ANXA6, ANXA9, AOX1, AP1M2, APCDD1, APEX2, APH1B, APLN, APLNR, APOL2, AQP1, AR, ARAP3, ARC, ARFGEF3, ARHGAP26, ARHGAP27, ARHGAP29, ARHGAP4, ARHGAP44, ARHGAP6, ARHGAP8, ARHGDIA, ARHGEF10L, ARHGEF19, ARHGEF35, ARHGEF4, ARMH4, ARNT2, ARRB1, ARRB2, ARSI, ARSL, ARTN, AS3MT, ASPHD1, ASPHD2, ASPN, ASPNAT, ASRGL1, ASTN1, ATCAY, ATG9B, ATL1, ATOH1, ATP12A, ATP2A3, ATP7B, ATP8A2, AURKC, AXIN2, AXL, B3GALT1, B3GALT4, B3GAT1, B3GNT7, B4GALNT4, BACE2, BAG2, BAHCC1, BAIAP2L1, BAMBI, BAZ1A, BCAM, BCAS4, BCAT1, BCL3, BCL6B, BDKRB2, BDNF, BEND4, BEX1, BEX2, BEX5, BICDL1, BICDL2, BLVRB, BMERB1, BMI1, BMP1, BMP2K, BNC2, BNIP3L, BNIPL, BRCC3, BRI3BP, BRSK1, BRSK2, BSPRY, BTG2, C11orf52, C11orf96, C16orf54, C19orf73, C19orf81, C1QL1, C1QL3, C1QTNF4, C1QTNF6, C1RL, C1orf115, C1orf21, C1orf210, C1orf226, C1orf53, C1orf94, C2orf15, C6orf132, C6orf89, C9orf85, CA11, CA13, CA14, CA2, CA3, CA8, CABP1, CACNA1A, CACNA1B, CACNA1H, CACNG4, CACNG7, CACNG8, CADM3, CADPS2, CALN1, CAMK2D, CAMK2N2, CAMK4, CAMKK1, CAMKMT, CAMSAP3, CAPN6, CAPRIN2, CARD10, CARMIL2, CBARP, CBLC, CBLN1, CBR3, CBX7, CBX8, CCDC136, CCDC167, CCDC177, CCDC24, CCDC3, CCDC57, CCDC74B, CCDC80, CCDC88B, CCDC92, CCKBR, CCM2L, CCN2, CCNJL, CCNO, CD24, CD302, CD34, CD40, CD44, CD72, CD74, CD99L2, CDA, CDC25B, CDC42BPG, CDC50B, CDCA7L, CDCP1, CDH1, CDH10, CDH11, CDH3, CDH7, CDHR1, CDK14, CDK18, CDKN1A, CDKN1C, CDKN2A, CDO1, CDS1, CDX1, CDX2, CELF2, CELF5, CELSR3, CEND1, CENPH, CEP170B, CERCAM, CFAP95, CFAP96, CGAS, CGN, CGNL1, CHAC1, CHCHD4, CHDH, CHGA, CHGB, CHI3L1, CHMP2A, CHP2, CHRDL1, CHRM3, CHST11, CHST13, CHST2, CHST4, CHST8, CHST9, CHSY3, CIART, CIB2, CKMT1A, CKMT1B, CLCN5, CLDN10, CLDN3, CLDN4, CLDN7, CLEC10A, CLEC1B, CLEC3A, CLIP2, CLIP3, CLMB, CLTCL1, CLTRN, CMTM3, CNIH3, CNKSR2, CNMD, CNTFR, COBL, COBLL1, COL14A1, COL15A1, COL16A1, COL1A1, COL1A2, COL23A1, COL2A1, COL3A1, COL4A1, COL4A2, COL5A1, COL6A3, COL9A1, COL9A3, COLEC12, COMMD3, COMMD7, COPZ2, COX6B2, CPAMD8, CPEB2, CPNE8, CPNE9, CPT1C, CR1L, CR2, CRACR2B, CRB3, CREB3L4, CRIP2, CRIP3, CRIPTO, CRIPTO3, CRLF1, CRMP1, CRTC3, CRYBG2, CRYGD, CRYM, CSK, CSMD2, CSPG5, CST3, CST6, CTNNA2, CTSH, CTSL, CTTNBP2, CUX2, CUZD1, CXCL14, CXCL5, CYB5A, CYB5D1, CYB5R2, CYP11A1, CYP2S1, DAB1, DACH1, DACT2, DBNDD1, DBNDD2, DCAF4, DCN, DDIT4, DDIT4L, DDR1, DDX25, DEF6, DENND11, DENND1C, DEPP1, DGKA, DGKQ, DHRS2, DHRS3, DIRAS1, DISP3, DKK1, DKK2, DLC1, DLEC1, DLG4, DLGAP3, DLL3, DMD, DMRTA1, DMTN, DMXL2, DNAAF11, DNAJC15, DNALI1, DNASE2, DNM1, DNMT3B, DNMT3L, DPPA4, DPYSL4, DRD4, DSC3, DSE, DTNB, DTX1, DTX3, DUSP10, DUSP16, DUSP23, DUSP4, DUSP6, DYDC2, DYNC1I1, DYRK3, EBF3, ECEL1, ECHDC3, ECRG4, EDIL3, EFHD1, EFNA2, EFNB1, EFNB2, EGFL6, EGFL7, EGFLAM, EGLN3, EGR1, EIF2AK4, EIF4EBP3, ELMO3, ELMOD1, ELOVL7, EMILIN2, ENHO, ENPP2, ENPP5, ENTREP1, EOLA1, EOLA2, EOMES, EPB41L4B, EPCAM, EPHA1, EPHA7, EPHB2, EPHB6, EPHX3, EPOP, EPOR, EPS8L1, EPS8L2, ERBB2, ERBB3, ERRFI1, ERVMER34-1, ESPN, ESRP1, ESRP2, ESYT3, ETV1, EVI5L, EVX1, EXOC3L2, EYA1, F2RL1, F3, FAM110A, FAM110C, FAM110D, FAM111A, FAM124A, FAM131B, FAM149A, FAM162B, FAM167A, FAM222A, FAM53B, FAM78B, FAM89A, FAR2, FAT3, FAT4, FAXDC2, FBLIM1, FBLL1, FBLN5, FBN1, FBN3, FBXL16, FBXO2, FBXO27, FBXO41, FBXO44, FCGRT, FCHO1, FCHSD1, FEZ1, FEZF1, FGD5, FGF11, FGF16, FGF17, FGF18, FGF2, FGF3, FGF4, FGF8, FHDC1, FHIP1A, FHL2, FIBIN, FKBP11, FKBP1B, FKBP7, FKBP9, FLRT2, FLRT3, FLT1, FMNL1, FNDC10, FOLR1, FOXA3, FOXB1, FOXC1, FOXD3, FOXO1, FOXQ1, FREM2, FRMD4B, FRMD5, FSAF1, FSCN1, FSD1, FST, FUT1, FXYD1, FXYD6, FXYD7, FZD1, FZD10, FZD5, FZD7, FZD8, GABRB2, GABRG2, GAD1, GAL3ST1, GAL3ST3, GALNT12, GALNT14, GALNT3, GALP, GAREM2, GARIN1B, GARIN5A, GAS2L1, GASK1A, GATA4, GATA6, GATM, GBA1, GBX2, GDAP1, GDAP1L1, GDF3, GDPD2, GFPT2, GGT5, GLB1L2, GLB1L3, GLRX2, GLS2, GLT8D2, GLYATL1, GMPR, GNA14, GNAO1, GNG3, GNG4, GNG7, GNL3L, GNPTAB, GOLT1A, GPATCH11, GPC2, GPC3, GPC4, GPM6B, GPR137B, GPR143, GPR160, GPR176, GPR50, GPRASP2, GPRASP3, GPRIN2, GRAMD2B, GRB7, GRHL2, GRIK5, GRK3, GRM4, GRPR, GRTP1, GSDMD, GSTA4, GSTM1, GSTM3, GSTO2, GUCA1A, GUCY1A1, GULP1, GYG2, GYPC, H2BC12, HAND1, HAND2, HAPLN3, HAPLN4, HBP1, HEBP1, HEG1, HELZ2, HENMT1, HERC6, HESX1, HGF, HGSNAT, HHEX, HID1, HIF3A, HLA-A, HLA-B, HLA-DMA, HLA-DOA, HLA-DPA1, HLA-DPB1, HLA-F, HNMT, HOOK1, HOOK2, HOXA1, HOXA10, HOXA11, HOXA13, HOXA2, HOXA3, HOXA4, HOXA5, HOXA7, HOXA9, HOXB1, HOXB2, HOXB3, HOXB5, HOXB6, HOXC4, HOXC8, HOXD13, HPD, HPDL, HPGD, HPN, HRH3, HS3ST3A1, HS3ST5, HS6ST2, HSBP1L1, HSD11B2, HSD17B11, HSD17B14, HSPG2, HTR2C, ICA1, ICAM3, IDO1, IER2, IER5L, IFI16, IFITM3, IFT27, IGF2, IGF2BP3, IGFBP2, IGFBP4, IGFBP6, IGLON5, IGSF1, IGSF21, IL17RB, IL17RC, IL17RE, IL1R1, IL20RB, IL27RA, IL6, IL6R, IL6ST, INHBE, INSR, INTS6L, IQSEC2, IRF2BPL, IRF6, IRS4, IRX1, ISG15, ISLR, ISM1, ITGA11, ITGA2, ITGA3, ITGA5, ITGA7, ITPK1, ITPR3, ITPRID2, ITPRIPL2, JADE1, JAG1, JARID2, JPH3, JPH4, KAT7, KATNAL2, KCNA5, KCNAB2, KCNC4, KCND2, KCNG3, KCNJ11, KCNJ8, KCNK5, KCNK6, KCNN2, KCNQ2, KCNS3, KCNT2, KCTD11, KCTD12, KCTD8, KDF1, KDM5B, KEL, KHDC1, KIF17, KIF1A, KIF21B, KIF26B, KIF5A, KIFAP3, KIFC3, KIRREL2, KIT, KIZ, KLF2, KLHDC7A, KLHL14, KLHL24, KLHL3, KLK13, KLK8, KLRG2, KMT5C, KNDC1, KRABD2, KRCC1, KREMEN2, KRT7, KRT8, KRTCAP3, L1TD1, LAD1, LAMA2, LAMC2, LARGE1, LARGE2, LCK, LEF1, LFNG, LGALS12, LGI1, LGI4, LHFPL4, LHFPL6, LHPP, LHX6, LIMCH1, LIPE, LITAF, LIX1L, LLGL2, LMNTD2, LMTK3, LNX1, LOC728743, LOX, LOXL3, LPL, LRFN5, LRIG1, LRP11, LRP2, LRP4, LRRC20, LRRC3, LRRC32, LRRC4B, LRRC69, LRRC75A, LRRC8E, LRRN2, LRRN3, LUM, LY6G6D, LYNX1, LYPD1, LYPD3, LZTS1, LZTS3, M1AP, MAB21L2, MAB21L3, MACC1, MACROD1, MACROH2A1, MAGED1, MAGED2, MAGEL2, MAGI1, MAGI2, MAL2, MALL, MAMDC2, MAMLD1, MAN1A1, MAP1A, MAP1B, MAP2, MAP7, MAPK13, MAPK8IP1, MARVELD2, MARVELD3, MAST1, MBNL3, MBOAT1, MBP, MCUB, MDGA2, ME3, MEGF10, MEGF6, MEIS1, MEIS2, MEOX1, MERTK, MESP1, MFAP3L, MFGE8, MFSD1, MFSD2A, MFSD6L, MID2, MIF4GD, MIMS2, MIXL1, MKRN3, MLLT3, MLLT6, MLPH, MLXIPL, MMD, MMEL1, MMP11, MMP2, MMP25, MN1, MNMIP1, MOCOS, MORC4, MPC1, MPPED2, MRC2, MRGPRF, MROH6, MSX1, MT1G, MT1H, MT1X, MTM1, MX1, MX2, MXRA8, MYH14, MYLK, MYO15B, MYO18A, MYO1E, MYO5B, MYO5C, MYOZ1, MYOZ3, NABP1, NAGS, NALF1, NATD1, NBPF15, NBPF9, NCAM1, NCCRP1, NDRG4, NEDD4L, NEFH, NEFL, NETO1, NETO2, NEURL1B, NFATC1, NFATC4, NFE2L3, NGFR, NIBAN1, NICOL1, NID2, NIN, NIPA2, NKAIN1, NKAIN2, NKAP, NKD1, NKRF, NKX1-2, NKX6-1, NLGN2, NLGN3, NLGN4X, NLK, NLRP7, NME3, NME5, NMNAT2, NMRK2, NNMT, NNT, NOS3, NOTUM, NOVA2, NPAS1, NPFFR2, NPNT, NPTX1, NPTX2, NPTXR, NPW, NPY1R, NQO1, NQO2, NR2F1, NRARP, NRCAM, NRGN, NRIP1, NRK, NRSN2, NSDHL, NSG1, NSUN7, NTF3, NTF4, NTM, NTRK2, NUAK1, NUDT6, NYAP1, NYNRIN, OBSL1, OC90, OCIAD2, OCLN, ODC1, OGFRL1, OLFM2, OLFML2B, OLFML3, OLIG3, OPLAH, ORAI3, OSBPL10, OSBPL1A, OTUD1, OTX2, OVCH2, OVOL1, OVOL2, OXCT2, P4HA3, P4HTM, PABPC4L, PACSIN1, PAIP2B, PAK1, PAK3, PAK6, PALM, PALM3, PANX2, PAOX, PAQR5, PAQR8, PARD6A, PARP12, PARP14, PARVA, PATJ, PAWR, PAX3, PBK, PBX1, PC, PCDH1, PCDH17, PCDH8, PCDH9, PCDHA11, PCDHA6, PCDHB15, PCDHGB4, PCK2, PCMTD1, PCNX2, PCSK1, PCSK4, PCSK5, PCSK6, PDE1B, PDE2A, PDE3A, PDE4B, PDE4D, PDE6B, PDE9A, PDGFA, PDGFC, PDGFRA, PDK3, PDZD11, PDZD4, PDZRN3, PELI2, PGAP4, PGBD5, PGM2L1, PHC1, PHC2, PHKA1, PHLPP1, PHYH, PHYHD1, PHYHIP, PIANP, PIEZO2, PIF1, PIGH, PIK3CD, PIK3R1, PIK3R3, PINLYP, PIP5KL1, PIPOX, PITPNM2, PITX1, PITX2, PJA1, PKN1, PKP3, PLAAT5, PLAGL1, PLAU, PLCB2, PLCD1, PLCE1, PLEKHA4, PLEKHB1, PLEKHG1, PLEKHG4, PLEKHG4B, PLEKHG5, PLEKHG6, PLEKHH1, PLP1, PLPP2, PLPP4, PLPPR3, PLS1, PLXNA2, PLXNB1, PMEL, PMP22, PNCK, PNMA2, PNMA3, PNMT, PNPLA5, POLR3G, POP1, POSTN, POU2F3, POU3F2, PPFIA4, PPIF, PPL, PPM1E, PPP1R1B, PPP1R26, PPP1R3B, PPP1R3C, PPP1R9B, PPP2R2B, PPP2R2C, PPP3CC, PPP4R4, PRAC1, PRAC2, PRADC1, PRDM1, PRDM5, PRIM1, PRKAG2, PRKAR2B, PRKCB, PRKCG, PROCA1, PRODH, PROM1, PROM2, PROS1, PRPH, PRR3, PRRT2, PRSS1, PRSS16, PRSS35, PRSS8, PRTG, PRUNE2, PRX, PRXL2B, PSD, PSIP1, PSMB8, PSMB9, PSMD9, PSME1, PSORS1C2, PTGIS, PTH1R, PTN, PTPN5, PTPRJ, PTPRZ1, PVR, PXDC1, PXYLP1, PYCARD, PYGM, PYGO1, QPCT, RAB11FIP4, RAB13, RAB17, RAB20, RAB25, RAB34, RAB37, RAB38, RAB39A, RAB39B, RAB3C, RAB42, RABGAP1L, RADIL, RAI1, RALGPS1, RAMP2, RAP1GAP, RAP1GAP2, RAP1GDS1, RAPGEF5, RARG, RARRES2, RASA3, RASEF, RASGRP2, RASIP1, RASL11B, RASSF4, RASSF7, RASSF9, RBFOX3, RBM20, RBM3, RBM47, RBP1, RBP5, RBP7, RBPJ, RBPMS, RCAN2, RDH10, RDM1, REEP6, RELB, RELL2, RET, RETSAT, REV3L, RFLNB, RFX4, RGCC, RGL1, RGL2, RGL3, RGS14, RGS17, RGS4, RHOB, RHOC, RHOD, RHOH, RHPN1, RIC3, RIGI, RIMKLA, RIMS2, RIMS3, RIMS4, RIN2, RIPOR2, RLN2, RMND1, RND2, RNF157, RNF175, RNF24, RNF43, RNLS, ROBO3, ROR1, ROR2, RP2, RPL17-C18orf32, RPRM, RPS6KA2, RPS6KA6, RSPO2, RSPO4, RTBDN, RTL8C, RTN1, RTN4RL1, RUNDC3A, RUNX1, RXRG, S100A10, SACK1F, SALL2, SAMD14, SAMD5, SAMHD1, SARDH, SATB1, SATB2, SBK1, SBK2, SCAMP5, SCG3, SCG5, SCHIP1, SCML1, SCN4A, SCN4B, SCNN1A, SCNN1G, SCT, SDC1, SDC2, SDCBP2, SEC14L5, SEL1L3, SELENOV, SEMA3C, SEMA3F, SEMA4A, SEMA4D, SEMA5B, SEMA6B, SEPHS1, SERINC2, SETD4, SETD7, SEZ6L2, SFN, SFRP1, SFRP5, SFT2D2, SH2B2, SH2D2A, SH2D3A, SH2D3C, SH2D5, SH3BGR, SH3GL2, SH3KBP1, SH3YL1, SHANK2, SHFL, SHISA2, SHISA3, SHISAL1, SIAE, SIGIRR, SIL1, SINHCAF, SIPA1L2, SKAP2, SKIL, SLC15A3, SLC16A14, SLC16A2, SLC16A5, SLC16A9, SLC17A9, SLC1A1, SLC1A2, SLC1A3, SLC1A6, SLC22A17, SLC22A31, SLC25A16, SLC25A21, SLC25A27, SLC25A44, SLC27A2, SLC27A3, SLC27A4, SLC27A6, SLC2A10, SLC2A12, SLC30A3, SLC35F6, SLC35G1, SLC35G2, SLC37A1, SLC38A8, SLC39A10, SLC39A2, SLC40A1, SLC43A3, SLC44A1, SLC44A4, SLC44A5, SLC47A1, SLC66A2, SLC68A1, SLC6A20, SLC7A11, SLC7A3, SLC7A5, SLC7A8, SLC9A5, SLCO3A1, SLIT2, SLITRK2, SLN, SMAP2, SMARCA2, SMIM1, SMIM14, SMIM24, SMPD1, SMPDL3A, SMPDL3B, SMPX, SMYD2, SNAI2, SNCB, SNRPN, SNTB1, SNTG2, SNURF, SOAT1, SOCS3, SORL1, SOWAHD, SOX10, SOX2, SOX8, SOX9, SP140L, SP5, SP8, SPAG4, SPARC, SPATA25, SPEG, SPIB, SPINT1, SPINT2, SPMIP5, SPOCK1, SPRED2, SPRY1, SPSB4, SPTSSB, SRRM3, SSBP4, ST14, ST3GAL1, ST6GALNAC4, ST6GALNAC6, ST8SIA2, STAC, STAP2, STARD5, STAT5B, STC1, STC2, STEAP1, STEAP1B, STEAP2, STK32C, STMN2, STMN3, STOX1, STRA6, STX1B, SULF1, SUSD2, SVEP1, SVOPL, SYN2, SYN3, SYNE4, SYNGAP1, SYNGR1, SYNGR3, SYNPO, SYP, SYT13, SYT3, SYT6, SYT7, SYTL1, TAC1, TAC3, TACR1, TACSTD2, TAGLN2, TAGLN3, TANC1, TAP1, TAP2, TAPBP, TBC1D23, TBC1D8B, TBX20, TBX22, TBX4, TBXT, TC2N, TCEA3, TCEAL2, TCEAL3, TCEAL5, TCEAL7, TCF7, TCF7L1, TCF7L2, TCL1B, TCTA, TDRP, TENT5C, TERF1, TESC, TESMIN, TEX13B, TEX261, TFF1, TFPI, TFPI2, TGFBR3L, THBS2, THBS4, THEM4, THY1, TIMM17A, TIMP1, TIMP3, TJP2, TLCD3B, TLE2, TLE5, TM4SF18, TM6SF2, TMC4, TMEFF1, TMEFF2, TMEM108, TMEM109, TMEM117, TMEM121B, TMEM125, TMEM132B, TMEM145, TMEM151B, TMEM154, TMEM178A, TMEM178B, TMEM185A, TMEM198, TMEM200A, TMEM200C, TMEM229A, TMEM238, TMEM255A, TMEM38A, TMEM42, TMEM54, TMEM59L, TMEM74B, TMEM88, TMEM8B, TMEM92, TMPRSS2, TMSB15A, TNC, TNFRSF10A, TNFRSF11A, TNFRSF11B, TNFRSF13B, TNFRSF19, TNFRSF25, TNFRSF8, TNFSF11, TNFSF12, TNIK, TNK1, TNNC2, TNNI3, TNNT1, TNRC18, TNS3, TOR4A, TOX, TRADD, TRANK1, TRIM22, TRIM38, TRIM46, TRIM54, TRPC4, TRPC6, TRPM4, TRPV2, TSGA10IP, TSHZ1, TSNARE1, TSPAN18, TSPAN2, TSPOAP1, TSTD1, TTC29, TTC3, TTC39A, TTC39C, TTC9, TTLL6, TTYH1, TUBA4A, TUBB2A, TUBB3, TUBB4A, TUSC1, TWIST1, TYMP, TYRO3, UBE2L6, UCHL5, UCMA, UGP2, UGT3A2, UNC13A, UNC5A, UNC5B, UPK1A, URM1, USHBP1, USO1, USP18, USP43, USP44, USP49, USP9X, UTP14A, VAMP8, VASN, VAV3, VAX2, VCF2, VEGFA, VEPH1, VGF, VIL1, VILL, VIM, VIPR1, VIPR2, VLDLR, VPS37D, VSIG10L, VSNL1, VWDE, WDFY1, WDFY2, WDR54, WDR72, WDR86, WFDC2, WIPF3, WLS, WNT10B, WNT11, WNT2, WNT3, WNT3A, WNT5A, WNT5B, WNT8A, WWC1, WWC2, XCL1, XKR5, XPA, XYLT1, YAF2, YBX2, YPEL1, YPEL3, YPEL4, ZBTB10, ZBTB12, ZBTB3, ZBTB46, ZDHHC22, ZDHHC23, ZEB1, ZEB2, ZFP36L1, ZFPM2, ZFR2, ZIC5, ZKSCAN7, ZMAT4, ZMYM2, ZNF219, ZNF280D, ZNF311, ZNF343, ZNF385A, ZNF385C, ZNF398, ZNF428, ZNF433, ZNF439, ZNF488, ZNF503, ZNF572, ZNF600, ZNF611, ZNF619, ZNF649, ZNF703, ZNF732, ZNF775, ZNF853, ZNF878, ZP3, ZSCAN10, ZSWIM4, ZYG11A

Column: aaz0298_Table_S2.xlsx-Hu_et_al-Supplemental_Table_S2_Common_Differentially_Expressed_Genes_between_Naive_and_Prime_hPSCs_CoDENvP; aaz0298_Table_S2.xlsx-Takashima_et_al-Unnamed_0; aaz0298_Table_S2.xlsx-Grow_et_al-Unnamed_0; aaz0298_Table_S2.xlsx-Sahakyan_et_al-Supplemental_Table_S2_Common_Differentially_Expressed_Genes_between_Naive_and_Prime_hPSCs_CoDENvP_Related_to_Figure_3
Caption: aaz0298_Table_S2.xlsx
Genes (310): AASS, ABHD8, ACAP1, ADM, AIG1, ALDOC, ANKRD33B, ANKZF1, ARAP3, ARHGAP4, ARHGEF10L, ARMH4, ARRB1, ARRB2, ASPHD2, ASRGL1, B3GALT1, B3GAT1, B3GNT7, B4GALNT4, BCAM, BEND4, BEX1, BEX2, BMERB1, BMP4, BNIP3L, BRSK1, CA11, CA14, CAPRIN2, CCDC136, CCDC24, CCDC80, CCNJL, CD24, CD74, CDCA7L, CDCP1, CDKN1A, CDX1, CEBPD, CHMP2A, CHRDL1, CHST2, CLDN10, CLMB, CNKSR2, CNMD, COMMD3, CPT1C, CPZ, CREB3L4, CRMP1, CSPG5, CTSH, CYB5A, CYB5R2, DBNDD1, DDR1, DENND11, DHRS3, DNM1, DNMT3B, DNMT3L, DPYSL4, DSE, DSP, DTX3, DUSP6, EDIL3, EIF2AK4, ENTREP1, EPB41L4B, EPHA1, ERBB2, ERRFI1, ETV1, F2RL1, FAM124A, FAM131B, FAM162A, FAM20A, FBN3, FBXO2, FGF11, FGF2, FGF4, FGF8, FLT1, FMNL3, FOXA3, FOXD3, FOXO1, FSD1, FZD7, GAL3ST3, GALNT12, GARIN1B, GDAP1, GNA14, GNG4, GPM6B, GPR143, GPR160, GPR176, GPRASP2, GRHL2, GRIK5, GRPR, GSTO2, GULP1, HAPLN3, HLA-A, HLA-B, HOXB2, HPGD, ICA1, ICAM3, ID4, IDO1, IGF2BP3, IGFBP2, IGFBP4, IGFBP6, IGLON5, IL27RA, IL6R, IL6ST, ITGA3, ITGA7, JARID2, KCNK5, KCNN2, KCNQ2, KCTD11, KDM3A, KIF1A, KIF5A, KLF2, KLHDC7A, L1TD1, LAMC2, LCK, LRP11, LRP4, LRRC20, MAL2, MAMDC2, MAN1C1, MAP7, MBNL3, MFGE8, MFSD2A, MIF4GD, MLLT6, MMD, MYO5C, NDRG4, NEDD4L, NFE2L3, NIN, NKAIN1, NLGN4X, NLK, NME3, NODAL, NPTX2, OCIAD2, OCLN, OLFM2, OSBPL1A, OTX2, PAIP2B, PAK1, PARD6A, PBX1, PC, PCDH1, PCDHA11, PCK2, PCNX2, PDE4B, PDE9A, PDK3, PDZD4, PGBD5, PGM2L1, PHC1, PHLPP1, PHYH, PIK3CD, PIPOX, PITX2, PLA2G3, PLAU, PLPPR3, PLSCR3, PLXNB1, PMAIP1, POLR3G, PPL, PPP1R16B, PPP1R9B, PPP2R2B, PRKAR2B, PSIP1, PSME1, PTGIS, PTH1R, PTN, PTPRZ1, RAB13, RAB17, RAB25, RAB38, RAB39B, RABGAP1L, RARRES2, RASA3, RASL11B, RBPJ, RBPMS, RIMKLA, RIMS4, RND1, RNF24, ROR1, SALL2, SATB1, SBK1, SCG3, SCG5, SDC1, SDC2, SEL1L3, SEMA3F, SEMA4D, SEMA6B, SEPHS1, SERPINB9, SKIL, SLC16A3, SLC1A6, SLC22A17, SLC37A1, SLC43A3, SLC47A1, SLC7A3, SMARCA2, SMPDL3B, SORL1, SOX2, SPATA20, SPEG, SPRY1, ST6GALNAC4, ST6GALNAC6, STAP2, STC1, STMN3, SYNGAP1, SYNGR1, SYT6, TAP2, TAPBP, TCEAL2, TCEAL3, TCEAL7, TCF7L1, TCF7L2, TERF1, TFDP2, TFPI2, THY1, TLE5, TMEFF1, TMEM42, TNIK, TRIB1, TRIM54, TSPAN18, TSTD1, TTC39C, TUBA4A, TWIST1, TYRO3, UBE2L6, UGT3A2, USO1, USP44, USP9X, VGF, VLDLR, VSNL1, WDFY1, WDFY2, WDR54, WFDC2, WLS, WNT3, WWC1, XYLT1, ZBTB12, ZMYM2, ZNF219, ZNF703, ZNF775, ZNF853, ZSWIM4
